Source: Rummagene, which extracts columns of genes from supplementary tables. Genes are given as human symbols even where the study used another organism, and not in the table's order.

Genes (14): ACTA1, ACTA2, ACTB, ACTC1, ACTG1, ACTG2, ARPC3, CORO1A, IGL, IGLL5, PON1, PSMA1, PSMB2, PSMB4
Column: ijms-23-13327.nxml--Protein
Caption: top proteins (p-value < 0.005 and Cox–Mantel log-rank tests < 0.01) are listed in **Table 2**  Cox–Mantel log-rank tests and p-value estimates from Cox proportional hazards regression modelsPOTEEPOTEIPOTEFIGLC3PSMA2IGHV3_16TUBA3CACTBL2FCHO2TUBA4ASERPING1TUBA1CTUBA1AENO3TUBA1B

Genes (13): ACTBL2, ENO3, FCHO2, POTEE, POTEF, POTEI, PSMA2, SERPING1, TUBA1A, TUBA1B, TUBA1C, TUBA3C, TUBA4A
Column: ijms-23-13327.nxml--Protein_1

Paper: PMC9654702
